Source: Rummagene, which extracts columns of genes from supplementary tables. Genes are given as human symbols even where the study used another organism, and not in the table's order.

Genes (17): ANPEP, CTBS, CTSA, CTSD, CTSH, CTSZ, FUCA1, GALNS, GLB1, ICAM1, IGF2R, ITGB1, KRT8, LAMP1, LGALS3BP, NPC2, RPN2
Column: v1.xml-Table_1-Gene

Paper: PMC3321127
